Paper: PMC12035444
Gene lists read by software from the paper's tables and supplementary files (Rummagene). Names were converted to human gene symbols, whatever the organism studied; row order is not kept.

Column: DataSheet1.docx-0-Gene
Genes (6): CCNA2, CCNB1, CDC25C, GAPDH, IL10, IL6
